Paper: PMC9245467
Source: Rummagene, which extracts columns of genes from supplementary tables. Genes are given as human symbols even where the study used another organism, and not in the table's order.

Column: biotech-10-00003.nxml--LRMs
Caption: regulators. Therefore, a small subset of regulators are related to genes and vice versa. **Table 6**  Analysis of the TCGA LUSC data: G×E interaction identifications from LRMs and gene expression with the estimated regression coefficients in the parentheses#1#2#4#5#6#7#8mRNA ResidualLRATPLEKHA6AP2A2SLC12A7TCTN2CLEC5ARNF24PRRX2CCDC74AFGF9IGF2RCHMP4CSLC45A4SULF2UBBDVL1NID1KLK8DOCK6FHDC1OPLAHVSTM1SLC28A1TCF7L2DLGAP4CRNKL1
Genes (26): IGF2R, SULF2, PRRX2, LRAT, DVL1, CHMP4C, NID1, CLEC5A, RNF24, CRNKL1, AP2A2, FGF9, KLK8, PLEKHA6, UBB, SLC12A7, DLGAP4, DOCK6, FHDC1, TCTN2, TCF7L2, SLC28A1, CCDC74A, OPLAH, SLC45A4, VSTM1
